Paper: PMC9407308
Gene lists read by software from the paper's tables and supplementary files (Rummagene). Names were converted to human gene symbols, whatever the organism studied; row order is not kept.

Column: gels-08-00520.nxml--Formulations
Genes (6): SP1 SP3 SP5 STAG1 STAG3 TBXT
